Paper: PMC13791319
Gene lists read by software from the paper's tables and supplementary files (Rummagene). Names were converted to human gene symbols, whatever the organism studied; row order is not kept.

Column: CNS-32-e71281-s001.docx-0-Gene
Genes (5): CYP3A5, ADD1, PEAR1, ABCC9, GP1BA

Column: CNS-32-e71281-s001.docx-1-Gene
Genes (22): GP1BA, CYP2C19, AGT, ALDH2, CYP3A4, PEAR1, VKORC1, PPARG, ITGB3, ABCC9, CYP2D6, ABCG2, ADD1, ADORA2A, ABCB1, APOE, LDLR, CYP2C9, MTHFR, CYP3A5, ACE, SLCO1B1
